Paper: PMC3495408
Source: Rummagene, which extracts columns of genes from supplementary tables. Genes are given as human symbols even where the study used another organism, and not in the table's order.

Column: 1742-2094-9-84.nxml--Gene
Caption: USA in accordance with the manufacturer’s instructions. RNA concentrations were measured by spectrophotometry (Nanodrop **1**)  Primer sequences for microglia and astrocyte cell markers and M1 or M2 activation markersIba-1CD68GFAPCXCL9CXCL10IDOCCR7PTGS2MRC1CCL17GAPDH
Genes (10): IDO1, CD68, CCL17, CXCL10, CXCL9, PTGS2, GFAP, CCR7, MRC1, GAPDH
